Paper: PMC13716294
Source: Rummagene, which extracts columns of genes from supplementary tables. Genes are given as human symbols even where the study used another organism, and not in the table's order.

Column: v1.xml-Table_3-kinases_and_signalling_molecules
Genes (7): BTK CDK4 CDK6 LCK MYC SYK ZAP70
